Gene lists read by software from the paper's tables and supplementary files (Rummagene). Names were converted to human gene symbols, whatever the organism studied; row order is not kept.

Genes (2190): ERLIN2, ZNF107, SEPTIN6, CBX8, COL22A1, CCDC138, USP54, LRRC38, ZNF750, TNRC6A, GCDH, FTH1, TG, ARID4B, BCAN, FIGNL2, QSER1, STAP2, FNDC11, LSM14A, GATD3, RB1CC1, TMEM35B, UBXN11, HEBP1, FBXL6, ZNF211, RTF1, ATXN7, MDN1, TFAP2B, ID1, OR10S1, P2RX3, PCNT, ZNF394, ABCA8, ABCC5, PPFIBP2, EMC3, ARL6, ETF1, COL18A1, PCNX4, MED4, ORC1, MCF2, ZNF320, ANPEP, MAPT, CENPS-CORT, PLB1, ATG9B, HACD1, ZBTB17, ZNF572, DCLK1, SIRAL2, DNAAF5, VPS4B, PSORS1C1, POLR2M, PADI3, DFFB, PLXNB1, CD177, FGFR4, PRAMEF12, WLS, NEU1, CES1, SLC18A1, ZIK1, ZNF83, CYP4Z1, ECHDC2, TXNL4B, TMEM147, NDST2, TRAPPC6B, GARIN6, MRPL50, SLC7A11, FUS, WDR5, PWWP2B, FICD, AARS1, ZNF789, ZNF616, KLHL33, ZNF891, MEF2C, COG1, EFCAB8, GGH, CUL9, TTC16, FSHR, CCM2L, MX1, MBTPS2, LAMA3, MLXIPL, ZNF696, PNN, SPATA22, DCAF1, AIRE, FOCAD, VWF, LIPF, CTRB2, USP28, INPP5B, RECQL4, C3orf52, RSBN1L, TARM1, HSBP1L1, NLRP4, CELSR2, SLC9D1, PSAPL1, CYP2A6, SLC7A5, LGALS9, NEK4, ADAMTS6, CCDC134, ATP9B, IQCN, PMF1, TUFT1, PPP1R12C, ATXN7L2, ODAD2, OGDHL, CASP9, TEKT5, NOTO, ACTRT1, TMEM200A, ABCA10, SH3YL1, SPAG7, ZNF383, DOCK11, MFGE8, GCNA, LUZP2, NEK8, BRD9, DUSP7, TEX11, SLC9A5, CADPS, KIF4A, SLC4A11, AP3S1, PRPF3, SHARPIN, ZNF345, SLX4, CRK, AKNAD1, KDM7A, FOXD3, ETHE1, MORF4L1, FAM114A1, CLPS, LILRB4, C6orf118, UNC5D, GOLGA7, OR1C1, CNOT9, ANKHD1-EIF4EBP3, ZNF284, CCT8L2, EMP2, ARRDC2, DOP1B, ZNF829, NTN1, ADGRE1, SH3GL2, ACSS3, SCP2, SSC5D, COL5A2, NFYC, CKAP5, LGALS7, NLRP3, SLC4A2, UBE2Q2, FHOD1, SORBS1, ECHDC3, SMIM22, MTO1, LRP1, FBXW9, EMID1, MND1, BRAT1, COTL1, IL17RD, PSCA, DPF1, PUSL1, CHRNB4, TSSK2, SLC22A25, LTBP4, GCSAM, HEMGN, SULT1A1, SOWAHC, PCSK6, KLHDC9, TREX1, COMMD1, OGT, ILF3, CDK16, ESS2, SART3, CNTN5, LYN, DAW1, CACNA1A, COL9A3, DUSP11, HIF3A, SLC15A5, RC3H1, UHMK1, TERT, RGS19, CZIB, RBBP7, HERC3, LAMA2, CCDC152, ERMN, ZNF471, KANSL1L, C4orf54, TLR4, ZEB1, C6orf15, CPLX3, ANKRD63, ARSG, FOXP2, SYT15, RFNG, STK11, SPAG16, SEPTIN10, NSUN2, PPAT, DLGAP4, CARD9, DNAH3, WDR59, DZIP1L, DHRS7, ITPR2, LIPM, IFFO1, SCARB2, TRIO, NCKAP5, CRELD2, GIGYF1, PIEZO1, NECTIN1, HMGCL, OTC, HTRA4, LXN, ZNF560, BIRC6, ZNF33B, NACA, PLCG2, CGB1, ZNF823, STAG3, CORT, ANO7, LRRC24, CD8B, ASB10, ACBD7, PILRA, ANKRD24, CASQ2, UBTF, ZNF584, CHAMP1, CSPG4, PLEKHH1, CRTAC1, PDSS2, PCDH12, CORO7, MRAP, TNFRSF1B, SLIRP, AHNAK2, FREM1, SI, DPP9, ATF7IP2, ITGA9, NLRP12, HDLBP, RAPGEF2, TUBD1, NCOR2, ADAMTS12, CRYAB, PCDHA5, IL36R, PSME4, DNAJB12, OR10G8, CPT2, ZNFX1, PPP3CB, COL2A1, MRPS5, IGF1R, CIMAP2, HLA-DRB1, PLCB2, TBCD, STYK1, MYO1D, C10orf95, PPP1R3D, RUFY1, TNKS, PYGO2, PTPRM, BRCA2, XYLT1, FAM219A, NME8, SLC27A4, GFRA2, TOMM40, PNPLA6, ZGLP1, ICOSLG, FOXC2, XYLB, DNM1L, DENND2B, MAP3K9, ADGRB1, COL5A3, ZNF544, LCORL, C1QTNF9B, CRACD, IGF2, CNKSR2, GJD4, ZNF268, MSLN, SGO2, GPC1, ZNF880, CHAT, VPS33A, SESN2, CHID1, CALCRL, B4GALNT4, SNX6, TPSD1, LCN15, TDRD12, CFAP68, COPS3, PRND, CFHR2, HOXB1, R3HCC1, BRICD5, CD300C, ITGA3, MAN2C1, EVPL, ACTR3B, REXO4, PIH1D1, NEMF, TBC1D8, TTN, MCCC2, BLTP1, TMEM130, PAGE1, SLC2A7, NR1D1, CACTIN, SELPLG, SCRIB, SCIN, PPP1R42, GJB6, KRABD5, SLCO4A1, CHRD, AUTS2, OBP2B, PROK2, RNF13, LRIT1, PHIP, DENND1A, FBXO22, TP63, TRIM2, SYCE2, ANOS1, FAM217B, MTUS2, DDX4, ZNF791, ABHD12B, CPD, FLG2, SLC4A8, STAT4, PGBD1, CXCL6, TMEM37, SLC25A40, OR51B5, CFHR1, BEND2, NPEPPS, ZNF133, UBAP2, PABPC1, PRR5-ARHGAP8, ZNF620, MUC16, GPN2, SNX15, PLA2G6, BCL2L2-PABPN1, HSD17B8, ZNF205, DNAJC16, PTK2, SLC35B3, VWC2, ANKRD1, NUP210, SLC25A23, SLC6A19, MAPK10, EFHC1, PIGH, SLC66A1, GAREM1, KIRREL2, EXOSC10, DPF3, KCNRG, ARHGEF10L, FLG, STAT3, SPG7, KSR1, RBM20, SDK2, ABCA12, DLC1, SPATA6L, LRRC42, APLF, CDK5RAP2, OPRL1, ATP2A1, CALM2, TCEA2, FLACC1, NKAIN1, GET4, STK25, ZNF763, CDC5L, PDE4DIP, ZNF92, LYSMD4, MSH2, UPF3A, MICAL1, PAX4, KRT2, LSM4, NOTCH2, SLC4A1, H2AC20, ZNF135, DSG4, IRX6, CSNK1D, RHOBTB3, ZNF98, ATG12, COL1A2, ZNF827, ZNF695, MUC3A, CTRB1, ETV1, ALAD, SNAI2, HCN2, STAT5A, CRYM, MGAT5B, CEMIP2, PTK2B, USP8, SLC9A9, BCAP29, PHF2, AHRR, ZNF235, TANC1, ADCYAP1R1, ZNF14, TYRP1, ANXA2, CLEC2B, EPCAM, AUP1, PTPRH, ALDH1A1, SEMA4B, KRT7, USP10, THRA, SYNJ1, TKFC, VAV1, MYCBP2, PLXNA4, FGL1, SMO, LZTR1, RIPPLY3, HBG1, YTHDC2, MYZAP, SHE, WNK2, MAGEC3, KCNG2, CCDC188, HGS, KIF18B, ADAMTS10, BAIAP2, TDO2, SNAI1, MCM2, PPP2R2B, MAST3, FAM133A, TMEM95, DTL, RGL4, POU2F3, CREM, FAM47E, IFNAR2, PCDHA7, SLC10A5, LCNL1, PDK3, TNNI3, OR8U1, PCDHA8, DGUOK, OCIAD2, DDR1, ATXN3, ZNF728, SPTLC1, HCN4, KIAA0319, ZNF277, ZNF836, PIBF1, COA5, CEP170B, TMPRSS11E, AZGP1, WDR12, KIAA1755, KCNN1, MAGT1, COL5A1, STARD5, ST6GALNAC2, AP1S1, CCDC9B, E2F2, LRRC14, DISP3, INTS1, PRKAB2, LRBA, OGFR, DDB1, GSDMD, DHX16, LMTK2, ANKUB1, CASP8, ZNF493, ARHGAP12, CRB3, A2M, RAVER1, MAML2, STAC3, PTPN6, CCNB3, PEAR1, TNFRSF8, CLIP1, HSPA1L, WWC1, CROCC, ZNF30, ACSM5, TACC2, CASS4, ARFGEF2, UVSSA, MICALL1, MYL2, IQCE, C1QTNF3, ZNF627, TP53BP1, USF1, PCDH15, SH3GLB2, SCFD1, PRCP, DHRS4L2, LDLR, PPP6R3, NOC4L, CAMTA1, IFNAR2-IL10RB, NUAK2, DDX27, ANAPC11, TAF1B, RASGEF1C, EEF1D, FSD1, LRFN2, SREK1IP1, SLC52A2, ZNF506, HMCN2, ZNF527, MCRIP1, SLC18A3, PARP8, TMEM163, ZCCHC24, CFAP221, FKBP3, ABCA9, ILF2, SOX8, MEGF8, ZNF256, DQX1, HMGN5, ATP6V1E1, WDR13, CDHR2, DHRS4, DMKN, CAPN14, C19orf44, RTL9, ATPAF2, ATRNL1, TTC7A, ZNF615, NDUFV1, KRTAP10-2, URB1, PGAP6, LRRC4C, MRM2, ESPNL, PDE4A, MT1H, SRCAP, LSR, OBSCN, PHAF1, WRAP53, NDUFA3, CDAN1, OR2B11, RADIL, KLRG1, IL15, TMC6, DNAAF3, PTAR1, ARIH1, FHL5, TMEM14B, ZFP2, HPN, SPTBN5, MYO1C, TLR6, NAA25, TACC3, CD180, CELA3A, RACK1, LMTK3, ACAN, AGFG1, CSMD2, LASP1, ACP5, GPC2, AMOTL1, SLC16A3, SMC1A, RUBCN, CHEK2, SRRT, ERLEC1, CEP104, COL11A2, CALM3, SMARCA1, TPSG1, CASR, OR6C6, PYGB, AP1B1, NDUFA9, TBC1D5, NXN, WIPF3, ANKRD18B, DOK6, PIN1, MAP3K15, ZNF613, NAA11, APOBEC3G, ZC3H7B, PIK3CD, NRIP1, WDR97, ZNF782, ATAD3B, PKNOX2, ICAM4, OR51A2, APOC3, RPA2, NUDT17, CFTR, VGF, CELA3B, DNAH6, ATP2C2, CYP24A1, ZNF570, TRPS1, TEKT2, PTPRQ, PSMB2, KIAA1549, PTPN1, ZNF879, POR, MUC17, PHYKPL, CUBN, OR51B6, NUP188, PCDHA6, TBC1D22A, PRUNE2, DOCK8, PCDHA4, RNF14, NFATC3, FBN3, ZER1, LIN7C, TRH, DGAT1, SPTAN1, TARS3, RTBDN, ABLIM1, NCBP1, NDUFS7, OR4K1, CCNT2, TNXB, FMO5, GPR149, TEX15, PTP4A2, ZSWIM8, RRP1B, LAIR2, SNAPC4, CPSF1, LRRK2, RHPN2, ZCWPW1, TLE5, DTHD1, GRM6, SOAT2, ALYREF, CDH4, VWA7, COPG2, MCM7, MYO7A, DSN1, ZFP28, ZNF334, ERGIC3, TMEM255B, ADA2, THPO, GRPEL2, TAFA3, PRKRIP1, PGM3, KLK4, MUC4, TMPRSS2, GOLGA4, NIN, SYCP2L, TCF21, ANKRD30A, KLHL2, MCF2L, LCMT1, PKNOX1, TMC3, ANKRD17, CASP5, GPR78, ELP4, GPRIN2, PKHD1, CACNB2, TXNL4A, ZP4, MAP7D2, SIGLEC1, PI4KA, SCN5A, MXRA8, RUNX1, ARFGEF3, NAAA, GRAMD1A, PSEN2, RNASE12, FDXACB1, RASGRP1, SZRD1, IGDCC3, PSTPIP2, GPR50, PAK5, SYT13, CDC25B, WDR62, H2BC15, ADGRB2, TK2, OR4M2B, P2RX1, HMCN1, ARL4C, SGSM1, MAPK14, IFT46, MDC1, ANKIB1, SRRD, CYB561D1, DNER, ACSM2A, ANKHD1, XKR9, FSTL5, SH3TC2, CCDC13, DUSP8, GPATCH2, PAIP1, ADH6, PP2D1, ZNHIT2, STOM, HTR3D, PRKN, DSP, SLC6A4, LRRC15, SLC22A10, JAK3, FBXO38, ATP4A, PITRM1, MAP4K2, SPPL2B, CARD10, NDUFB9, DHFR, MTG1, PCDHB2, KCND3, ZDHHC11, ACTN2, OLIG2, SPATA31G1, SLC5A12, KITLG, SLC44A4, IPO11, SRR, HLA-A, PLK5, TOGARAM1, CTCFL, TCF4, STAT5B, PDZD8, NTRK1, RPTN, MAT2B, LDB3, ZNF354A, NTS, TSR1, F10, AK7, PCDHA3, KDM6A, RFX3, ADCY4, RSPO2, FUBP3, CTNNA2, GDPGP1, GADD45B, CACNA1E, IARS1, PTPRA, SYCP1, SPACA3, NUP88, HBG2, C1orf167, AS3MT, CLCN2, REC8, ADAM21, PCNX2, TET3, USF2, UNC13D, DLST, CEP70, CLPSL1, CEP162, PRIMA1, WNT9B, CDK8, HHIPL1, ADGRA2, LINC02210-CRHR1, ZP3, ALG1, TGM5, BCHE, TXNDC5, DRC4, MUCL1, NCAM1, MEST, TSLIG3B, OPN4, IGFBP5, ATP8A2, ZFP37, VPS28, TTF1, FOXL3, ARHGAP40, SLBP, SHANK2, FNBP1, MAP2K3, ZNF225, NFKB2, NOP14, DEFB119, C1QTNF1, ZNF57, ICAM5, GHRHR, GPC5, TENM1, KCTD11, PGAP2, MPHOSPH8, DNA2, SPMIP4, ERAP1, PER1, SCAND3, SSR4, REEP3, DTYMK, TFPI2, RHOG, NSA2, ZNF490, TRIM46, GIGYF2, VCP, COP1, ZC3HC1, MTOR, SYTL4, BSND, ADD1, NECAB1, KLHL34, TXNDC8, DIS3, QRICH2, RIPOR2, EPS8L2, PKD1L2, MCFD2, DYNLT2B, STARD9, THSD4, GYS1, FIRRM, FAM171B, DNAAF11, HHATL, ANTXR2, BFSP1, ZNF585A, LTC4S, SHISA5, C16orf78, TNNT3, ZNF248, DPP10, PDZRN4, VPS26C, SUPT20HL1, LAT2, PAPOLG, CPZ, TNS1, CEP41, RYR2, SERPINA3, ZFAT, KRTAP10-6, SETD2, ZNF540, RFX2, CACNA1H, CFAP54, ZNF709, GTF2H1, ARHGAP8, PLIN4, DBNDD1, RIMKLA, MEI1, RNF125, ABCC6, KRTCAP2, TMEM129, CEP85, PPP6R1, FRMD1, DNAH11, ZNF441, PHKA1, COL27A1, HPS4, SLIT2, CAPN12, ZNF718, TRPV2, PTPRR, ZNF732, JAZF1, DNAH5, TAS2R38, SFPQ, BCAR3, CAPN5, LRMDA, MSH3, AGT, HLA-DQA2, KIAA0319L, ADGRV1, RAB11FIP3, SYT3, NDUFS3, TSPYL2, ZNF214, RBCK1, MRI1, SH2D2A, RPE, PPDPF, BEST1, GLP1R, HOOK2, BAIAP3, TNIP3, URI1, CCDC88C, SGK3, SPATA21, EPN2, DNAJB4, ADCY7, MYO3B, ZAN, ST3GAL4, ACTL9, ZNF484, DIXDC1, DCTN1, ZCWPW2, PPM1B, TTBK1, H2AC21, NEIL1, ZNF365, ANKAR, RMI2, ZFPM1, SEMG1, RECQL5, MBIP, CORO7-PAM16, CCSER1, ACAP3, GARS1, RCN3, SH3GL1, RPS6KL1, SCN4A, MLYCD, APOA1, OLAH, CATSPERD, YJU2B, ZNF138, OTUD5, LAMA5, FHL1, TMEM116, RNF32, COLEC11, CAST, KRTAP12-2, CCND1, PPP6C, DFFA, COPS5, NOS3, CRHR2, FUBP1, CYP2S1, GIMAP5, ARFIP1, VPS51, QRFPR, SDHB, NPHP1, ZBTB41, CENPE, LY6K, AP1M2, OR6C70, ECI2, CASP8AP2, CDKN2C, DNHD1, SETD1A, HNRNPH3, R3HDM2, SNRPN, ZNF286A, SMTN, STAB2, PLA2G4E, MYOM3, RBM23, HLA-DPA1, ITFG2, YARS2, ITPR3, ABHD12, ANKK1, TMCO5A, GVQW3, LACTB2, ANTXR1, EFR3B, CYP4F11, MEIOC, ITGAX, FOXM1, IPO4, NEMP2, NMNAT1, IL16, SYCP3, SLC6A2, CFLAR, RPRM, FKBP6, NOL10, ATP6V1C2, MYH1, ZNF529, INTS11, CYP2A7, DOP1A, DNAH14, ZNF347, CORIN, TESMIN, SDK1, KPRP, HS1BP3, BRD2, AGRN, ADCK5, ARHGEF40, ARNT2, TNK1, LGI4, SYT17, GLE1, BRME1, CNST, IL17RC, CFAP161, KRT1, BAG4, TM9SF4, DHX37, C11orf97, CASP10, CRHR1, PCDHA1, POLG, PYGL, MAN1B1, TSPAN4, GPRC6A, ADGRA1, HLA-DPB1, IGSF11, HSF1, TOM1L2, SLC5A10, DDX11, PKDCC, SMPD4, ATRIP, COL4A1, PNPLA5, DYSF, ZNF227, BTN3A2, PURA, HAP1, ZNF814, IRF6, ANKS1B, CAPS2, RFFL, ADGRA3, COL12A1, S1PR1, TTYH2, ZYG11A, PRIM2, SORCS2, UNC50, GABRG3, RIN3, KIRREL3, MGAM, NT5DC3, SPEN, TP53, SEPTIN12, ZNF385D, GID4, KCNC3, PRG4, MN1, F13A1, TGM2, ESCO1, MTSS1, GRIK1, PCDHA2, SLC15A1, TMEM25, UBASH3A, EIF5B, PDE2A, PCDH7, GPR173, KCNT2, KRT9, CACNA2D1, TINF2, RMDN2, INS-IGF2, TMEM67, APOBEC3F, COG6, OR1L3, CHKA, PYCARD, ZSCAN5C, ZNF573, FLCN, MGAT3, ABI1, ZNF571, SLC26A4, CHIA, MUC5AC, CACNB4, GAR1, SUN1, IGF2BP1, SLC35F1, RNF4, HBE1, TPCN2, FOXJ3, COL26A1, SPTA1, CFAP157, PDZD4, DMD, ERICH1, NDE1, KCNV2, BMPR2, PAXIP1, BPIFB3, RHBDD3, SH3BGRL3, ICA1, EIF3I, ARMH3, EFNB3, C11orf52, VARS1, KCNJ13, WDR19, ANKS4B, ATP5MC1, OVGP1, MED12, CD37, CALD1, BDP1, CABP7, RYR1, RORA, PDHA1, ADRM1, AK8, RPL27A, WWP2, UBR4, ALPG, SMIM34, PRDM5, MTX2, KCNQ1, HNRNPAB, TCIRG1, TNNT1, PARVA, FANCI, JUP, RB1, TRPC7, CYP4A22, FHAD1, NRDE2, DUS1L, KCNA3, METTL8, WDR43, ATP5MJ, SHROOM3, FREM2, ZFYVE27, PDE6B, ITGAM, LTO1, C20orf203, KNG1, H2BC21, GK, SLC16A6, AGBL2, KNTC1, ACTN3, RLIM, ADAMTS14, ZNF160, KRTAP13-4, TERB2, ITM2C, NCAM2, CFAP65, SMPD2, PACRG, GBP6, USP11, TMEM87B, CTDSP1, TAF3, FNBP1L, NUCLEOLIN, CHRNA6, CPA5, SLC16A12, RFC2, GRK4, DEFB118, MAN2B2, PHLPP2, ARHGEF18, SEPTIN2, RING1, LYZL1, MXRA5, E2F5, ZNF420, KRTAP3-1, SLCO2B1, FAIM, GCLM, RNF216, TAS1R2, MR1, TBC1D13, CEP135, DGKG, EPHB2, TECTA, PRODH, EXOSC1, MAGI3, CRAMP1, ARID1B, HELZ2, PKHD1L1, TMTC1, NPTN, TRUB1, PRPF4, IPO7, SIGLEC15, FIP1L1, RNH1, STRN3, ERBB4, JMJD7, SRPX2, PER3, IDH3G, FXYD3, HSPA1A, GNGT1, SLC38A1, FZD5, MLST8, SH2D7, CDIN1, GARIN2, MAP1A, COL4A5, PLA2G4F, CRMP1, ADAM32, ZMYM6, DMRTA2, SLC12A2, ZC3H4, DRC10, MUC12, ADAM9, HAVCR1, LGALS7B, ZSWIM9, POLR3C, TMBIM1, OSBPL2, ZNF283, COL4A4, ACSBG2, HEPH, RNF10, COL9A1, TUBGCP4, SERPINA5, FGFRL1, GCN1, GRIP1, SLC19A1, ID2, ADAMTS18, MYB, PSAP, HLA-C, ACTR3C, ZNF114, RSPH1, PARD3, DOLK, HLA-B, AKAP3, ISL2, TRAK1, GLRX, H2BC12, DDX51, GBP7, NCOR1, ACTN4, BPTF, CHD1, AMPH, FARP1, ADPRS, GOLGA6L2, ARID1A, ADGRE2, C15orf40, BPIFB6, SLC50A1, ADGRE5, SLC30A8, PHLDB3, OR5B2, PRODH2, PSG7, MPRIP, LGR6, VPS37A, JRK, C1orf115, TEKT1, CHERP, RESF1, KCNE1, COX18, LMOD1, PTRH1, IRF4, PTPMT1, S100B, ARHGAP44, APCS, PHB1, CSMD1, ALKBH8, CNTNAP1, CLCNKB, BTNL3, PCDHA9, NR1I3, FAT1, PTCHD4, NRXN1, IFT140, CPXM2, SPINT2, LRRTM1, PEX5L, GAS6, NLRX1, CNTN6, SLF2, ZNF267, TARBP1, ACTRT2, CDK10, NINL, NPHP4, OR10K2, MAP1LC3A, FBXO16, ATG4B, MIER2, BCL9, HMGA2, MUC19, C12orf42, TM2D2, CDSN, LRRIQ3, ABTB2, PARP4, GLIS1, STMN2, UBA3, TMEM132C, PPP1R13L, ADSL, CDC27, COL11A1, PUF60, DBF4, RPH3AL, DPP7, R3HDM1, SV2C, FAM13B, SH3BP1, HSF2BP, IGHMBP2, UGT2B7, CASC3, CEP63, ARSI, CFAP276, PMF1-BGLAP, ZNF219, BCL2L13, SLC22A6, ABR, IGSF9, TREML2, LORICRIN, SUGP1, RNASE11, NOL4L, GUCA1A, CAMK2B, TM7SF2, SCN10A, PPFIA4, GRIP2, WBP2, KAT2B, SLC9B1, PCDHB3, BOLA1, SLC17A6, HOXD8, NOP2, EPDR1, TSPEAR, SSH1, OSCAR, ADAM18, OR9K2, QTGAL, ZNF514, KCNK6, AVL9, ABI3BP, SLC39A7, PUM3, MOGAT3, DSCAML1, KMT2A, EFNA1, PRPSAP1, UBE4A, CDC42BPA, KCND1, PPM1F, SCARA3, MTR, NDUFS1, SLC75A1, UBE2A, ARHGAP42, ABCC10, CAMTA2, LCN8, PCDHB6, CYB561A3, INSR, USP3, RASGRF1, ULK3, SLC5A4, KANSL3, MMP26, GLB1L3, SOX21, IGFL4, ATP10A, GALNT17, C11orf58, APEX2, DCUN1D2, ZNF141, ZNF528, PFDN2, TONSL, MRPL39, LSM2, SLC12A7, MRPL28, MEF2A, TDRD10, DRAM1, UBA1, CHRNA3, ALPK3, SLC47A1, SDCCAG8, PRR16, STIM1, ATP5MG, MAD1L1, PWP2, RDX, HMX3, RUFY2, HUWE1, ACBD3, SHC2, PIAS1, PNKD, ELFN1, N4BP2L2, CRYZL1, ZNF568, CUX2, KIF2A, THAP7, ENTPD7, EIF2B5, HAO1, CTDP1, PHYHD1, CFAP298-TCP10L, MPC2, DDX31, COXFA4L2, ALDH18A1, ADAM23, TDRD7, ANKRD28, SYS1, SLC38A9, XIRP2, ASB18, TENM4, CLGN, NEB, GPS1, TNNC2, PKLR, JMJD7-PLA2G4B, TOPAZ1, ZNF44, LRRC7, PREP, HACD4, REG1A, SIX5, PDXK, SPATA3, WNT5A, CHMP2B, CALCOCO1, FBN2, ACAP1, COL16A1, NFKBID, LRRK1, ATG2B, MYH9, CSF2RB, STAT2, FTL, TFPT, MAF1, DPM3, DBH, MUSK, MED12L, NPY1R, AP4M1, ATOH8, TLR1, MUC1, PRKDC, UBA6, HYDIN, CLASP2, LAMB4, SFI1, OR13D1, CLDN10, DNAH1, TYMS, CIB1, APOL1, SELL, ZNF610, MBD3L2B, MEP1B, ANO5, C7, DEGS1, THEM5, LRRC37B, FBXO32, SAFB2, CA8, MUC22, GRIK4, GALE, LNX1, CCDC43, SHISA2, DOCK7, CILP2, KDM1A, LMAN1L, OTOP1, CYBA, RGMA, BAIAP2L2, VPS8, VXN, PPIL6, GPATCH8, RP1L1, LYPLA2, FAIM2, PTGDS, TBC1D2, SPINK1, HERC2, IL20RB, SNAPC3, VPS16, IQGAP2, SHC1, KBTBD8, ALKBH1, BEAN1, TRPV5, KPTN, IGSF10, MBD5, ZNF682, NOX4, H4C11, ADCY5, DOCK9, NBEAL2, SAC3D1, CDC45, GAPDHS, ST13, PCDHA10, RFC5, AOPEP, EPS15L1, CTNNA3, KRIT1, PLA2G4B, PLAAT2, RRP12, MYH14, SUN3, PCYT1A, KNSTRN, OR4A15, TACC1, TNFSF10, SESTD1, ZDHHC8, PCCB, GEMIN6, ADD3, MAFA, MIB2, ZNF177, SPTB, TTC13, UFD1, SGIP1, FARP2, ENPEP, PSD, POLR1E, ABCA7, INPP5D, ASAP2, SLC11A1, SNX21, DYNC1H1, CSGALNACT1, ELAVL4, ZPBP, ZNF587B, CNRIP1, NECTIN2, CLCA4, ELMOD3, KRT86, BARHL1, IL10RB, POM121L2, KBTBD4, PGP, MAML1, SLC7A13, NETO1, KRTAP13-3, MKNK1, ZNF587, SYNGAP1, C3, LRP1B, ITGA1, TSPAN2, ATE1, EPS8L1, ZSCAN10, SH3TC1, KIF11, MATN3, CUL3, COIL, TAF6, NAPA, KCNQ5, SHMT2, AP5Z1, SYNE1, TCEANC2, CPT1A, RPL23, GMPR2, CHPT1, TMEM270, GPR55, MEIOSIN, DLG5, NPFFR2, MAP4K5, MSL1, PCOLCE2, C16orf89, ALMS1, IFIH1, CETP, TCF7L2, ARL16, VCAN, ZNF181, DYNC2I2, MYO1F, PAOX, HLA-DQB1, PLEKHG3, RCOR3, PHYH, GRIN3A, HNRNPH1, FYTTD1, DENND1C, ANKRD36, RAD51D, TTLL10, MGST3, MACC1, TMA7, ITGA2, GCOM1, PCYOX1L, CCDC68, FBXO39, ATG3, MUC20, SLC16A8, USP37, ZNF546, UBQLN1, SOX2, SEC61A2, ATRX, ANAPC1, FXYD5, AFAP1, PTGES3, TP53TG5, EPHA1, MLPH, FRAS1, KIAA0825, C4orf51, ROGDI, DLGAP3, RHPN1, GNG11, SH3BP2, CCDC182, PDIA6, FAM131C, TAF4, FOXB2, GDPD4, GFM2, GORAB, ADAMTS13, TRIM13, LARGE1, PTBP3, MT1G, POMGNT2, MACF1, TRRAP, LMTK1, PTPRN2, NBPF3, LZIC, TRPA1, DNAH7, ATP8A1, ZNF124, FCAR, ZNF491, PIGU, POFUT3, OBP2A, CCPG1, SEC63, HCN3, SAP30BP, SEC16A, MTBP, EEF1AKMT2, CHAF1A, PTGER3, ZNF17, PLP1, PEX11G, ENTR1, TERF2IP, OR10H1, EZH1, BCL2L2, SMYD1, CEP43, EXOG, DES, GBP2, PCDHB5, PIM1, RNPEP, RASSF7, TOMM40L, FGD3, UBR2, SLC4A9, ARNT, MAP7D1, MCM9, RAP1GAP, AFDN, PAPSS2, TBC1D14, GPATCH3, RIPOR3, PYCR1, LMF1, VPS13A, ZNF416, ARHGAP30, INAVA, FHOD3, DDIAS, CARD8, RAB5C, GIPC2, PRDM16, GFM1, CBX3, BCKDK, STXBP2, CLTC, SLC17A7, UBQLN4, ZNF224, PFKP, OR6M1, RGS6, IQSEC2, TCHH, SLC44A2, BCL2L11, MARK4, C8A, ECPAS, MEN1, LOXL2, SRRM4, GOLM2, TCP10L, SH2B2, CYFIP2, ZSCAN26, ZNF502, OR8I2, FSTL4, FRG1, ZMYM3, ATP2B2, RAPSN, TMPRSS15, PLOD3, PRKAR1B, FANCD2, HLA-DQA1, DPP3
Column: ncomms9940-s5.xlsx-Sheet1-Supplementary_Data_4_Intogen_pathway_analysis; ncomms9940-s5.xlsx-Sheet1-Unnamed_9; ncomms9940-s5.xlsx-Sheet1-Unnamed_16; ncomms9940-s5.xlsx-Sheet1-Unnamed_17
Caption: Supplementary Data 4Intogen pathway analysis

Paper: PMC4686819 (part 1 of 3)
